Gene lists read by software from the paper's tables and supplementary files (Rummagene). Names were converted to human gene symbols, whatever the organism studied; row order is not kept.

Genes (11): ACTB, BAX, BCL2, CASP3, CASP7, CASP8, CASP9, CYCS, FADD, FAS, TP53
Column: v1.xml-Table_1-Gene

Paper: PMC13527855
